Paper: PMC4771175 (part 3 of 21)
Source: Rummagene, which extracts columns of genes from supplementary tables. Genes are given as human symbols even where the study used another organism, and not in the table's order.

Column: pcbi.1004765.s016.xlsx-A_Reactome_gene_lists-KPNA5
Genes (789): ABCA1, ABCA9, ABCB1, ABCD3, ABCG1, ABR, ACADM, ACHE, ACOT6, ACSS1, ACTB, ACTR1B, ACTR2, ACTR3, ADAMTS1, ADAMTS16, ADAMTS17, ADAMTS18, ADCY1, ADCY4, ADCY5, ADCY6, ADCY7, ADCY8, ADCY9, ADGRE3, ADH6, ADH7, ADRA1A, ADRA2A, ADRA2B, ADRB3, AFMID, AGTR1, AK1, AKR1A1, AKR1D1, AKT1S1, AKT2, AKT3, ALDOA, ALG3, AMACR, AMPD3, ANAPC10, ANAPC11, ANAPC4, ANAPC7, ANGPT1, ANKLE2, ANKRD1, ANO8, ANXA1, AP1M1, AP1S1, AP1S2, AP1S3, AP2A1, AP2A2, AP2M1, AP2S1, AP3B1, AP3S1, AP4B1, APEX1, APH1A, APLN, APOA1, APOA4, APOA5, APOB, APOE, APP, AQP7, ARAF, ARHGAP10, ARHGAP11A, ARHGEF1, ARHGEF12, ARHGEF16, ARHGEF18, ARID4B, ARIH1, ARIH2, ARL2, ARPC1A, ARPC1B, ARPC3, ARRB1, ARSJ, ARSL, ARTN, ASAP1, ATAT1, ATG4A, ATP13A2, ATP5MC1, ATP5MC3, ATP6V0D1, ATP6V0D2, ATP6V0E1, ATP6V0E2, ATR, AURKB, AWAT1, AZIN1, B3GNT2, B3GNT9, B4GALT4, BABAM2, BAD, BAG5, BBS12, BBS7, BCAT2, BCL2, BCL9L, BET1, BGN, BLM, BMF, BRAF, BRAP, BRCA2, BRPF3, BSG, BTD, BUB1B, BUB3, C4B, C7, CA5B, CACNB1, CACNB2, CACNB3, CACNG4, CADM3, CALCB, CALM1, CAMK2B, CAMK2G, CAPZB, CASP2, CASP7, CASP8, CATSPER3, CCL20, CCL22, CCNA2, CCNB1, CCNB2, CCND1, CCNH, CCNT2, CCT6A, CCT7, CCT8, CD14, CD22, CD226, CD28, CD36, CD3E, CDC16, CDC20, CDC23, CDC25B, CDC34, CDC42EP2, CDC6, CDH10, CDH13, CDK1, CDK2, CDK4, CDK5RAP2, CDK7, CDK8, CDK9, CDKN1A, CDKN1B, CDKN2D, CDT1, CENPK, CENPM, CEP135, CERS4, CETN2, CGA, CHD1L, CHD3, CHD8, CHEK1, CHEK2, CHMP3, CHMP7, CHRNB2, CHRNB4, CHST3, CHUK, CKAP4, CLDN18, CLIP3, CLOCK, CLP1, CLTA, CLTC, CNOT7, CNTN1, COL12A1, COL13A1, COL17A1, COL1A2, COL23A1, COL4A2, COMP, COPG1, COPRS, COPS2, COPS5, COPS7A, COX20, COX5B, CPB2, CPSF1, CPSF2, CPT1A, CRABP1, CRAT, CREB1, CRMP1, CS, CSAD, CSNK1D, CSPG4, CSTF2, CTBP2, CTDNEP1, CTNNA1, CTNND1, CTPS2, CTSZ, CUL1, CUL7, CXCL12, CYBB, CYLD, CYP11A1, CYP19A1, CYP21A2, CYP2C8, CYP2E1, CYP39A1, CYP3A5, CYP46A1, CYP4B1, CYP4F11, CYP4F2, CYP4F8, CYP8B1, DAPK3, DEDD2, DEFA6, DEFB108B, DGKG, DGUOK, DHFR, DHH, DHX36, DHX9, DICER1, DIDO1, DIS3, DKK2, DLG4, DLL1, DNA2, DNAJC5, DNM2, DNM3, DNMT1, DNMT3B, DPM3, DUOX1, DUSP5, DUSP6, DUSP7, DUT, DVL2, DYRK1A, E2F1, E2F2, E2F3, E2F5, EARS2, ECI1, EEF1D, EIF2S3, EIF3E, EIF3H, EIF4E2, EIF4EBP1, ELAC2, ELOVL1, ELOVL5, EME2, ENAH, ENO3, EP300, EPAS1, EPHA3, EPHB6, EPRS1, ERBB3, ERCC1, ERCC2, ERCC3, ERCC4, ESRRA, EVC, EXOC4, EXOC5, EXOSC2, EXOSC5, EXOSC6, EXOSC7, EZH2, F2, FABP6, FARSB, FASN, FBLN2, FBLN5, FCER1G, FCER2, FCN3, FECH, FGA, FGF18, FGF20, FGF23, FGF4, FGF5, FGF8, FGFBP3, FGR, FH, FN1, FOS, FOXO3, FSTL1, FURIN, FUT8, FYN, FZD2, G6PC2, GABRB2, GAPDH, GATA6, GCH1, GCK, GGT6, GJA1, GJB2, GLP1R, GLUD1, GLYATL3, GML, GMNN, GNA13, GNAT3, GNB1, GNB2, GNB4, GNB5, GNG12, GNG13, GNG3, GNGT1, GP1BA, GPAM, GPAT4, GPC1, GPC3, GPC5, GPC6, GPX2, GRAP2, GRIA2, GRIA4, GRIK5, GRIN1, GRM5, GRSF1, GTF2E2, GTF2F1, GTF2F2, GTF2H2, GTF2H3, GTF2H4, GTF3C4, GTF3C5, H1-2, H1-4, H2AB1, H2AC14, H2AC4, H2AC6, H2AC7, H2AX, H2AZ1, H2BC12L, H3-3A, HAO1, HDAC1, HDAC11, HDAC6, HELZ2, HES1, HEXA, HIKESHI, HK2, HLA-A, HLA-DPB1, HLA-DQA1, HLA-DQA2, HLA-E, HLA-F, HMGCR, HNF4A, HPR, HSP90AA1, HSPG2, HTR4, HYAL1, HYAL3, IDH3G, IFNA16, IFNA5, IFT122, IGFBP3, IGH, IKBKB, IKBKG, IL1R1, INHBA, INPP5D, INPP5K, IPO5, IQGAP3, IRAK2, IRF3, ISG15, ISYNA1, ITGA10, ITGAV, ITGB1, ITGB3, ITGB4, ITPKC, ITPR2, JAK2, KARS1, KAT2B, KAT5, KCNAB1, KCNK4, KCNMB3, KCNN4, KCNU1, KDM2B, KIF2A, KIRREL1, KMO, KNL1, KPNA5, KRAS, KYAT1, L1CAM, LAMTOR3, LCK, LEMD2, LEP, LGI1, LHB, LHCGR, LIG1, LIG4, LIMS1, LIN52, LMNB1, LPIN1, LPIN2, LRP6, LRRFIP1, LSM10, LSM3, LUM, LYN, MAGOH, MALT1, MAML3, MAP2K2, MAP2K6, MAP3K14, MAP3K8, MAPK11, MAPK3, MAPK8, MAPK9, MAPKAPK2, MAPT, MAVS, MCM2, MCM3, MCM4, MCM5, MDK, MED1, MGAT4C, MLEC, MLKL, MMAA, MMGT1, MOB1B, MPC2, MRPL10, MRPL11, MRPL12, MTMR14, MTOR, MTR, MTRR, MUC20, MYD88, MYH10, MYH14, MYH6, MYH9, MYL10, MYL12B, MYL9, NCAN, NCAPH, NCBP1, NCBP2, NDOR1, NEIL2, NELFB, NELFCD, NELFE, NEU3, NEURL1, NFKB1, NFKB2, NFYA, NFYC, NLRP1, NOCT, NODAL, NOS3, NOTCH2, NOTCH3, NOTCH4, NOTUM, NOXO1, NRAS, NRP1, NTN1, NUP107, NUP133, NUP155, NUP160, NUP188, NUP210, OR10A7, ORC3, ORC4, ORC5, OS9, OTUD7B, P2RY10, P2RY14, PAICS, PAK2, PAK5, PARD6A, PBRM1, PCBD1, PCCB, PCNA, PDCD7, PDE11A, PDIA3, PDK4, PFDN1, PGM2, PHKA2, PHYKPL, PI4KB, PIGF, PIGM, PIK3C2A, PIK3CA, PIK3R1, PIK3R3, PIKFYVE, PINK1, PIWIL1, PKP1, PLA2G1B, PLA2G2A, PLA2G2D, PLA2G2F, PLCB3, PLCG2, PLEC, PLXNA4, PLXND1, PNP, POLA2, POLD1, POLD2, POLD4, POLE2, POLR1C, POLR2B, POLR2D, POLR2F, POLR2K, POLR3A, POMC, PPCDC, PPFIA2, PPFIA4, PPIP5K1, PPOX, PPP1CA, PPP2CA, PPP2CB, PPP2R1A, PPP2R1B, PPP3CA, PRIM1, PRIM2, PRKAG2, PRLR, PROS1, PROZ, PRSS3, PSENEN, PSMA1, PSMA2, PSMA3, PSMA4, PSMA5, PSMA6, PSMA7, PSMA8, PTGER1, PTGES3, PTGIS, PTK2, PTPN11, PTPN2, PTPN6, PTS, PYCARD, RAC1, RAD21, RAMP2, RAP1GAP2, RBBP8, RBP3, RELA, RFC4, RFC5, RHO, RIMS1, RIPK1, RIPK3, RPA2, RPL10, RPL10A, RPL13, RPL13A, RPS27A, RPS6KB2, RRH, RTN4, RXRA, S1PR5, SAA1, SCN10A, SDC1, SEC11A, SERPINB6, SFN, SFRP2, SFTPD, SHC1, SIRPB1, SKI, SLC10A6, SLC15A1, SLC16A7, SLC17A7, SLC18A2, SLC19A1, SLC22A2, SLC22A3, SLC22A5, SLC25A2, SLC25A37, SLC27A1, SLC2A5, SLC30A6, SLC35D2, SLC38A4, SLC39A10, SLC39A7, SLC4A9, SLC6A14, SLC6A7, SLC8A2, SLC8B1, SLC9A9, SLCO3A1, SLIT2, SNRPF, SNRPG, SOS1, SOX2, SQSTM1, SRD5A1, SRGAP3, STAG1, STAG2, STARD6, STAT1, STAT6, STING1, SULT1A1, SYT2, TANK, TAX1BP3, TBXA2R, TCF7L1, TCP1, TDG, TICAM1, TLL2, TLR2, TLR3, TNFRSF10A, TNFRSF11A, TNFRSF13B, TNFSF10, TPO, TRADD, TRAF6, TRIM21, TRPC5, TRPC6, TRPC7, TSNAX, TTR, TUBA1A, TUBA1C, TUBGCP4, TYK2, TYMP, UBB, UBE2I, UBE2N, UGGT1, UGT1A6, UNC5A, UNC5C, UNG, UPP2, VEGFA, VPS28, VPS37B, VWF, WNT10A, XRCC6, YWHAG, ZP3

Column: pcbi.1004765.s016.xlsx-A_Reactome_gene_lists-KPNA7
Genes (756): ABCB1, ABCB10, ABCG1, ABCG5, ACADS, ACKR1, ACO2, ACOT7, ACSS2, ACTR2, ACTR3, ADAMTS14, ADAMTS17, ADAMTS18, ADAMTS19, ADAR, ADCY2, ADCY5, ADCY6, ADCY7, ADCY8, ADCY9, ADCYAP1, ADH7, ADM, ADRA1B, ADRA2A, ADRA2B, ADRA2C, AGMAT, AHCTF1, AK2, AKAP9, AKT2, AKT3, ALB, ALDH1A1, ALDOB, ALG5, ANAPC11, ANAPC2, ANAPC5, ANKLE2, ANO9, AP1M2, AP1S2, AP1S3, AP2A1, AP2A2, AP2B1, AP2S1, AP3S1, AP4B1, AP4E1, APBB1IP, APH1B, APLNR, APOA1, APOA2, APOB, APOC2, APP, APRT, AQP1, AQP8, AR, ARHGAP11B, ARHGEF11, ARHGEF16, ARHGEF17, ARHGEF2, ARHGEF9, ARID5B, ARL2BP, ARPC1B, ARPC2, ARPC4, ARRB1, ARRB2, ARSF, ARSK, AS3MT, ASB1, ATAT1, ATG4B, ATP13A4, ATP5MC2, ATP5PD, ATP6V0E1, ATP6V0E2, ATP6V1A, ATRIP, AURKB, AZIN2, B3GNT3, B4GALT5, B9D1, BAAT, BAD, BBS2, BBS9, BCKDHA, BCL10, BCL2L1, BMP1, BRAF, BRAP, BRCA1, BRCC3, BRIP1, BRPF3, BTC, BTRC, BUB3, C4BPA, C8A, CA6, CACNB2, CACNB3, CACNG8, CALCR, CAMK2D, CASK, CASP4, CASP8, CATSPER4, CAV1, CAV3, CBR1, CBX5, CCAR2, CCL21, CCNA1, CCNB1, CCNB2, CCP110, CCT7, CCT8, CD14, CD209, CD24, CD247, CD320, CD3G, CD44, CD59, CD79A, CD80, CDC16, CDC20, CDC23, CDC25A, CDC25C, CDC26, CDC34, CDC42EP3, CDC45, CDC7, CDH11, CDH15, CDK2, CDK5RAP2, CDK6, CDK8, CDKN1A, CDKN1B, CDKN2A, CDKN2B, CDT1, CEBPA, CENPL, CENPN, CEP152, CERS5, CFB, CHD4, CHD9, CHEK2, CHMP2A, CHMP4A, CHPF, CHRM1, CHRNB3, CHRND, CHST7, CHUK, CLDN19, CLSPN, CLTB, CNOT8, COL13A1, COL14A1, COL18A1, COL1A1, COL24A1, COL4A1, COLEC11, COPS2, COPS3, COPS6, COPS7B, COPZ1, COX4I1, COX6A1, CPAP, CPSF1, CPSF2, CPSF3, CPT1B, CREB1, CREBBP, CRIPTO, CROT, CSF2RA, CSPG5, CSTF3, CTBP1, CTH, CTNNA2, CTNNB1, CTSC, CTSD, CXXC1, CYC1, CYLD, CYP21A2, CYP24A1, CYP26A1, CYP2C9, CYP2F1, CYP46A1, CYP4F11, CYP4F2, CYP4F22, CYP8B1, DAAM1, DAG1, DCC, DEFB1, DEFB110, DGKH, DHX9, DKK4, DLG4, DLL4, DMC1, DNA2, DNAJB1, DNM3, DNMT3A, DPEP1, DPYSL2, DROSHA, DTX4, DTYMK, DUOX2, DUSP3, DUSP6, DUSP7, DUSP8, DVL2, DVL3, DYNLL1, DZIP1, E2F1, E2F3, EDA, EEF1E1, EEF1G, EGF, EID3, EIF2AK3, EIF3A, EIF3F, EIF3I, EIF4E3, EIF4G1, ELOC, ELOVL2, EMD, EPHA4, EPM2A, EPO, ERBB4, ERCC1, ERCC2, ERCC3, ERCC5, ERCC6, EVC2, EVL, EXO1, EXOC5, EXOC6, EXOSC1, EXOSC3, EXOSC6, EXOSC7, EXOSC8, F2R, F5, FAAP100, FABP7, FADD, FADS1, FBLN5, FBXL3, FBXO5, FCGR1A, FDFT1, FGA, FGB, FGF2, FGF22, FGF23, FGF3, FGF4, FGF5, FGF6, FGF8, FGF9, FGFR2, FURIN, FYN, FZD3, FZD5, G6PC3, GABBR1, GABPA, GABRB3, GAD1, GAPDHS, GBP1, GCG, GCHFR, GDF5, GFPT1, GGT5, GGT7, GJA10, GJB3, GLO1, GLP2R, GLUD2, GMNN, GMPR, GNA14, GNAI1, GNAL, GNAS, GNB1, GNB2, GNB3, GNB5, GNG10, GNG13, GNG2, GNG4, GP1BB, GPAT2, GPC2, GPC4, GPC6, GPI, GPR119, GPX3, GRB2, GREM2, GRIA3, GRIN1, GRIN2A, GRIP1, GRK1, GRK2, GRM6, GSC, GSK3A, GSK3B, GTF2A1, GTF2F1, GTF2F2, GTF2H3, GTF2H4, GTF2H5, GTF3C5, GUSB, GZMB, H1-3, H2AC14, H2AC4, H2AC6, H2AC7, H2AX, H2AZ1, H2BC1, H2BC12L, H3C1, HADH, HDAC1, HDAC10, HDAC2, HEXB, HGS, HIKESHI, HJV, HK3, HLA-DPA1, HLA-DQA1, HLA-DQA2, HLA-DQB1, HLA-F, HLA-G, HMBS, HMGB1, HMGCS1, HNF1A, HNF4G, HPX, HSBP1, HSD3B7, HSP90AA1, HSP90AB1, HTR5A, HYAL3, IFNA17, IFNA6, IFT140, IGFBP4, IKBKG, IL1R2, INHBB, INPP5J, INPPL1, ITCH, ITGA2, ITGB1, ITGB4, ITGB5, ITPR3, JUN, KCNAB2, KCNK6, KCNMB4, KDM3A, KIF2B, KIRREL2, KLK2, KPNA7, KYAT3, KYNU, LAMTOR4, LARS2, LDLR, LEMD3, LGI2, LIMS2, LIN54, LMBRD1, LPIN1, LPIN2, LPIN3, LSM11, LSM4, LYN, LYVE1, MAG, MAMLD1, MAN2A1, MAP2K7, MAP3K1, MAP3K11, MAP3K7, MAP3K8, MAPK14, MAPK7, MAPK9, MAPKAPK3, MBOAT4, MCM10, MCM2, MCM3, MCM4, MCM5, MCM6, MDH2, MDM2, MED1, MEN1, MGAT5, MIA2, MIB1, MMACHC, MMUT, MOGS, MRE11, MRPL11, MRPL12, MRPL13, MRS2, MTMR3, MTRR, MUC21, MYD88, MYH11, MYH8, MYH9, MYL12A, MYL12B, MYL6, MYO18A, MYO6, NCALD, NCBP1, NCBP2, NEDD4L, NELFCD, NELFE, NEU4, NEURL1B, NFKB1, NFKB2, NFYB, NLRP3, NOD1, NOTCH3, NOTCH4, NPHP4, NR0B1, NRAS, NT5C, NTHL1, NUBP1, NUP133, NUP153, NUP160, NUP188, NUP205, NUP214, OCRL, OGN, OR10AC1, ORC4, ORC5, ORC6, OS9, P2RY11, P2RY2, PABPC1, PACS1, PAK1, PAK3, PBRM1, PCSK1, PDE1A, PDHA1, PDIA3, PDP1, PDPK1, PDZD11, PFAS, PFDN2, PHKB, PIGG, PIGN, PIK3C2A, PIK3C3, PIK3CB, PIPOX, PIWIL2, PLA2G2A, PLA2G2D, PLA2G2E, PLA2G4A, PLCG1, PLEC, PLK1, POLD1, POLD2, POLD3, POLE, POLH, POLK, POLR1C, POLR1D, POLR1G, POLR2A, POLR2C, POLR2E, POLR2H, POLR2L, POLR3B, PPCS, PPFIA3, PPIA, PPIP5K2, PPM1A, PPP1CB, PPP1R3C, PPP2CB, PPP2R1A, PPP2R1B, PPP2R2A, PPP2R2D, PPP2R5A, PPP3CB, PRICKLE1, PRIM1, PRIM2, PRKACA, PRKAG3, PRKCA, PRKCSH, PROZ, PSEN2, PSMA1, PSMA2, PSMA3, PSMA4, PSMA5, PSMA6, PSMA7, PSMA8, PSMB1, PTGER2, PTGIS, PTGS2, PTK2, PTPN11, PTPN6, PTPRC, QDPR, QTGAL, RAB3A, RAC1, RALA, RAMP3, RAP1A, RAPGEF3, RBCK1, RBP4, RELA, RFC1, RFC5, RHOA, RIPK1, RIPK2, RNF135, RNF43, RPA1, RPA3, RPL10A, RPL11, RPL13A, RPL14, RPS27A, RXRA, SAG, SCN11A, SDC2, SEC11C, SERPINB8, SGF29, SH2B2, SIRPG, SKIL, SLC10A1, SLC11A1, SLC15A2, SLC16A8, SLC17A8, SLC18A2, SLC18A3, SLC22A3, SLC22A4, SLC25A32, SLC27A4, SLC2A6, SLC30A7, SLC32A1, SLC38A5, SLC39A14, SLC39A8, SLC44A1, SLC6A15, SLC6A8, SLC8A3, SLCO4A1, SMAD2, SMC1A, SMC2, SMURF1, SNAP25, SNRPG, SOS1, SOST, SPR, SRD5A2, STAG2, STAT3, STAT5A, SUGT1, SULT1A2, SYK, TBK1, TCF7L2, TICAM2, TJP1, TKFC, TLR4, TLR7, TNFRSF10B, TNFRSF12A, TNFRSF14, TRADD, TRAF2, TRAF6, TREX1, TRIM32, TRMT9B, TRPC6, TRPC7, TSC22D1, TSHB, TSLIG3B, TTF1, TUBA1B, TUBA3C, TUBGCP5, TYK2, UBA52, UBC, UBE2N, UBE2V1, UGGT2, UGT1A7, UNC5B, UNC5D, UNG, UPB1, UROD, UST, VAC14, VAMP1, VPS37A, VPS37C, WAPL, WNT10B, XBP1, XDH, XRCC1, YWHAB, YWHAH, YWHAZ, ZDHHC21, ZNF473, ZP4

Column: pcbi.1004765.s016.xlsx-A_Reactome_gene_lists-KPNB1
Genes (737): ABCB10, ABCB11, ABCB4, ABCG4, ABCG8, ACADVL, ACKR2, ACTB, ACTR3, ACVR1B, ACY1, ADAM10, ADAMTS16, ADAMTS18, ADAMTS19, ADAMTS2, ADAMTS4, ADARB1, ADCY3, ADCY6, ADCY7, ADCY8, ADCY9, ADCYAP1, ADCYAP1R1, ADM2, ADORA1, ADRA1D, ADRA2B, ADRA2C, AGXT, AHCYL1, AK5, AKAP13, AKAP5, AKT1, AKT3, ALDH1A1, ALDH1B1, ALDOC, ALG6, AMACR, ANAPC2, ANAPC4, ANAPC7, ANGPT1, AP1S1, AP1S3, AP2A1, AP2A2, AP2B1, AP2M1, AP4B1, AP4E1, AP4M1, APH1A, APOA2, APOA4, APOC2, APOC3, APP, AQP10, AQP2, AQP9, AQR, ARAF, ARF1, ARHGAP12, ARHGEF12, ARHGEF17, ARHGEF18, ARHGEF25, ARHGEF3, ARHGEF9, ARPC1A, ARPC2, ARPC3, ARPC5, ARRB2, ARSG, ASAH1, ASB10, ASH2L, ASIC1, ATF2, ATG4C, ATIC, ATP13A5, ATP2A1, ATP5MC3, ATP5ME, ATP6AP1, ATP6V0E2, ATP6V1A, ATP6V1B1, AURKB, AWAT1, AXIN1, AXIN2, B3GNT4, B4GALT5, B4GALT6, B9D2, BABAM1, BABAM2, BAK1, BBS4, BCKDHB, BCL10, BCL2L11, BPNT1, BRAF, BRAP, BRCA2, BTC, BTRC, BUB1B, C4BPB, C8B, CA7, CACNA1A, CACNB3, CACNB4, CALCRL, CALM1, CAMK2A, CAMK2G, CASP8, CASP9, CATSPERB, CAV1, CCL22, CCNA1, CCNA2, CCNB2, CCT2, CCT8, CD151, CD177, CD180, CD300A, CD36, CD4, CD79B, CD86, CDC20, CDC23, CDC25A, CDC26, CDC27, CDC34, CDC40, CDC42, CDC42EP5, CDC45, CDC6, CDH1, CDH12, CDH17, CDK1, CDK7, CDK9, CDKN1B, CDKN2A, CDKN2B, CEBPB, CENPM, CENPO, CEP131, CEP164, CERS6, CETP, CFD, CGN, CH25H, CHL1, CHMP2B, CHMP4B, CHPF2, CHRM2, CHRNB4, CHRNE, CHST9, CHUK, CIITA, CKB, CKS1B, CLDN2, CLOCK, CLTC, CMA1, CNIH1, COASY, COL14A1, COL15A1, COL19A1, COL1A2, COL27A1, COL4A2, COL4A6, COLEC12, COPS3, COPS4, COPS7A, COPS8, COX5A, COX6B1, CPAP, CPSF3, CPSF4, CPSF7, CRABP1, CRCP, CREB1, CREBBP, CRYM, CSF2RB, CSK, CTNNB1, CTSC, CTSG, CTSZ, CUL1, CYLD, CYP1A1, CYP24A1, CYP26A1, CYP26B1, CYP27A1, CYP2D6, CYP2S1, CYP4F12, CYP4F22, CYP4F3, CYP51A1, DBF4, DCN, DCP1A, DCTN1, DEFB103A, DEFB112, DES, DGKI, DHPS, DHX38, DNAJB6, DNAJC19, DNER, DNMT3B, DPEP2, DPYSL3, DUSP3, DUSP4, DUSP7, DUSP9, DVL1, DYNLL2, E2F1, E2F2, E2F4, EDA2R, EEF2, EFCAB7, EGFR, EIF2S1, EIF3B, EIF3G, EIF3J, EIF4A1, EIF4G1, ELK1, ELOB, ELOVL3, EME1, ENOPH1, ENSA, EP300, EPHA5, EPRS1, ERCC3, ERCC4, ERCC6, ERCC8, EREG, EXO1, EXOC6, EXOC7, EXOSC2, EXOSC4, EXOSC7, EXOSC8, EXOSC9, EYA1, EZR, F3, F8, FAAP20, FABP9, FADD, FADS2, FAR1, FBN1, FBP1, FBXL3, FBXL5, FBXO5, FDPS, FDX1, FEN1, FGB, FGF1, FGF20, FGF23, FGF4, FGF5, FGF6, FGF8, FGF9, FGFR1, FGG, FKBP6, FOXO1, FRAT1, FZD4, FZR1, GABBR1, GABBR2, GABPB1, GABRG2, GAD2, GAS1, GATAD2A, GBF1, GBP2, GCGR, GCK, GDF1, GEN1, GFPT2, GGA1, GGT6, GIT1, GJA3, GJB4, GLRX, GLUL, GMPR2, GNA15, GNAI2, GNAS, GNB1, GNB2, GNB3, GNB4, GNG10, GNG11, GNG13, GNG2, GNG3, GNG5, GOT1, GP5, GPC1, GPC3, GPC5, GPD1, GPX7, GRIA4, GRIN1, GRIN2A, GRIN2B, GRIP2, GRK2, GRK4, GRM7, GRP, GSK3B, GSS, GTF2A2, GTF2F2, GTF2H1, GTF2H4, GTF2H5, H1-4, H2AB1, H2AC14, H2AC6, H2AC7, H2AZ1, H2BC1, H2BC12L, H2BC3, H3-3A, H4C1, HADHA, HAGH, HARS1, HDAC2, HDAC3, HDAC7, HERC2, HES1, HHEX, HIF1A, HK1, HLA-DPB1, HLA-DQA2, HLA-DQB1, HLA-DQB2, HLA-G, HMGB2, HMMR, HMOX1, HNF1B, HPSE, HS2ST1, HSD17B7, HSD3B7, HSP90AA1, HTR6, IAPP, IDS, IFI27, IFNA2, IFNA7, IFT172, IGFBP5, IGH, IKBKB, IL1RAP, INPPL1, IRAG1, ITGA2B, ITGA6, ITGA8, ITGB1, ITGB3, IYD, JUNB, JUP, KAT2A, KCNAB3, KCNK7, KDM3B, KIF2C, KIRREL3, KLKB1, KNL1, KPNB1, LAGE3, LAMA1, LAMTOR1, LAMTOR5, LCK, LDLRAP1, LGI3, LIN9, LMNA, LNPEP, LPIN2, LPIN3, LSM5, MADD, MAN2A2, MAP2K1, MAPK1, MAPK3, MAPKAP1, MARK3, MARS2, MAVS, MCM10, MCM2, MCM3, MCM4, MCM5, MCM6, MCM7, MEF2A, MIB2, MMAA, MMADHC, MMP1, MNAT1, MRPL12, MRPL13, MRPL14, MTM1, MTMR6, MUC3A, MYD88, MYDGF, MYH14, MYL1, MYL12B, MYL6, MYL9, MYO10, NBN, NCBP1, NCBP2, NCOA1, NELFE, NFIA, NFKB1, NFKB2, NFKBIA, NFYC, NGF, NIPA1, NNMT, NNT, NOD1, NOD2, NOG, NOTCH1, NOTCH2, NOTCH4, NPL, NR0B2, NRAS, NRP1, NT5C1A, NUBP2, NUDT21, NUP107, NUP153, NUP155, NUP188, NUP205, NUP210, NUP35, OGG1, OMD, OR10AD1, ORAI1, ORC1, ORC5, ORC6, OS9, P2RX7, P2RY12, P2RY4, P4HB, PARVA, PCSK1, PCYT2, PDCD6IP, PDE1B, PDHB, PDP2, PFDN4, PHKG1, PIGH, PIGO, PIK3C2G, PIK3CA, PIK3CD, PIK3R4, PIWIL4, PLA2G2D, PLA2G2E, PLA2G2F, PLA2G4C, PLCB1, PLXNA1, POLD2, POLD3, POLD4, POLE2, POLI, POLR1C, POLR1D, POLR2A, POLR2B, POLR2D, POLR2E, POLR2F, POLR2K, POLR3A, POLR3C, POMC, PPAT, PPFIA4, PPP1CC, PPP1R12A, PPP2CA, PPP2R1A, PPP2R1B, PPP2R5A, PPP2R5B, PPP3R1, PRIM2, PRKAA1, PRKACA, PRKACB, PRKCA, PRKCSH, PSENEN, PSIP1, PSMA1, PSMA2, PSMA3, PSMA4, PSMA5, PSMA6, PSMA7, PSMA8, PSMB1, PSMB10, PTGER3, PTGIS, PTGR1, QPRT, RAB1A, RAC1, RAC2, RACK1, RALB, RAP1A, RAP1B, RAPGEF4, RB1, RBX1, RDH10, RFC1, RFC2, RHOG, RIGI, RIMS1, RIPK1, RIPK3, RND1, RNF135, ROBO1, ROR1, RPA1, RPA2, RPL11, RPL12, RPL14, RPL15, RPS27A, S100A12, SARM1, SAV1, SCN1A, SDC3, SEMA3E, SERPINE1, SH2B3, SIKE1, SKAP2, SLC10A2, SLC11A2, SLC15A3, SLC1A1, SLC22A1, SLC22A5, SLC24A1, SLC25A16, SLC25A20, SLC25A21, SLC27A6, SLC2A7, SLC30A8, SLC39A2, SLC3A1, SLC44A2, SLC46A1, SLC47A1, SLC5A6, SLC5A7, SLC6A1, SLC6A18, SLC9A1, SLCO4C1, SMAD2, SMAD3, SMC3, SMC4, SOCS1, SOS1, SPCS1, SPTAN1, SQSTM1, SRC, SRD5A3, ST3GAL4, STAT5B, STING1, STS, STX1A, SULT1A3, SYNJ1, TAT, TCN2, TDO2, TGFB1, TICAM1, TJP2, TLE1, TLR3, TLR6, TLR8, TMPO, TNFRSF10A, TNFRSF13C, TNFRSF17, TNFSF10, TRAF2, TRIM56, TRPC7, TSHR, TUBA1C, TUBA4A, TUBGCP6, TXN, TYK2, UBA52, UBB, UBE2V1, UGT1A8, UPP1, UROS, VAMP2, VCAN, VKORC1, VPS37B, VPS37D, WAPL, WIF1, WNT11, XRCC5, YWHAE, YWHAQ, ZNF473

Column: pcbi.1004765.s016.xlsx-A_Reactome_gene_lists-NS
Genes (711): ABCB4, ABCB5, ABCG5, ABHD3, ACAT1, ACKR3, ACOT8, ACVR1C, ACY3, ADAM17, ADAMTS1, ADAMTS18, ADAMTS19, ADAMTS2, ADAMTS20, ADAMTS5, ADAT1, ADCY4, ADCY7, ADCY8, ADCY9, ADCYAP1R1, ADM, ADORA1, ADORA3, ADRA2A, ADRA2C, AGAP2, AGO1, AGXT2, AK3, AK7, AKAP9, AKT2, ALB, ALDH1B1, ALDH2, ALG8, AMY1A, ANAPC4, ANAPC5, ANGPT1, ANOS1, ANXA1, AP1S2, AP2A2, AP2B1, AP2M1, AP2S1, AP4E1, AP4S1, APBB1IP, APH1B, APOA5, APOC3, APOE, AQP11, AQP3, ARF1, ARF3, ARHGAP15, ARHGEF16, ARHGEF18, ARHGEF2, ARHGEF4, ARPC1B, ARPC3, ARPC4, ARPP19, ARRB1, ARSH, ASAH2, ASB11, ASCC1, ASF1A, ASIC1, ASIC2, ATF2, ATG4D, ATP1A1, ATP2A2, ATP5F1B, ATP5PD, ATP5PF, ATP6V0A1, ATP6V1A, ATP6V1B1, ATP6V1B2, AVP, B2M, B3GNT7, B4GALT6, B4GAT1, B9D2, BAAT, BAD, BARD1, BAX, BBIP1, BBS5, BCHE, BCKDK, BID, BIRC5, BLK, BRAF, BRAP, BRCC3, BRIP1, BTC, BTRC, BUB3, C5, C8G, CA9, CACNA1C, CACNB4, CACNG2, CALM1, CALR, CALU, CAMK2A, CAMK2B, CAMK4, CASP9, CAT, CATSPERD, CBY1, CCL25, CCNA2, CCNB1, CCNH, CCT3, CD19, CD2, CD2AP, CD300C, CD36, CD55, CD80, CDC16, CDC20, CDC23, CDC25C, CDC26, CDC27, CDC42, CDC6, CDCA5, CDH13, CDH18, CDK1, CDK2, CDK5RAP2, CDK7, CDKN1A, CDKN2B, CDKN2C, CEBPD, CENPN, CENPP, CEP131, CEP135, CEP192, CERT1, CHEK1, CHMP3, CHMP4C, CHRM3, CHRND, CHRNG, CHST11, CHSY1, CHUK, CKM, CKS1B, CLDN20, CLEC7A, CLSPN, CLTA, CLTCL1, CNDP2, CNIH2, COL15A1, COL16A1, COL23A1, COL2A1, COL3A1, COL4A3, COPS4, COPS5, COPS7B, COX5B, COX6C, CPA3, CPSF7, CPT1A, CRABP2, CREBBP, CRP, CRTC1, CRYBA4, CSNK1A1, CSTF1, CSTF2, CTNNBIP1, CTRB1, CTSH, CTSZ, CUBN, CUL1, CUL4A, CYP1A2, CYP26B1, CYP26C1, CYP27A1, CYP27B1, CYP2E1, CYP4F2, CYP4F3, CYP4F8, CYP7A1, DAPP1, DCP1B, DDX11, DEFB104A, DEFB113, DGKK, DHX36, DHX9, DLD, DLK1, DMD, DMP1, DNA2, DNAJC24, DNMT3L, DPEP3, DPYSL4, DRC4, DTX1, DUSP4, DUSP6, DUSP8, DVL2, E2F1, E2F3, E2F4, E2F5, EDAR, EHMT2, EIF1AX, EIF3C, EIF3H, EIF3K, EIF4A2, EIF4G2, ELOVL4, EME2, EP300, EP400, EPHA6, EPN1, ERCC4, ERCC5, ESR1, ETHE1, EVC, EXO1, EXOC7, EXOC8, EXOSC1, EXOSC3, EXOSC5, EXOSC8, EXOSC9, EXT1, EYA2, F5, FAAP24, FADD, FAR2, FARS2, FAS, FBN2, FBP2, FBXL3, FBXL5, FBXO4, FBXW11, FBXW7, FDX2, FGF1, FGF10, FGF22, FGF3, FGF5, FGF6, FGF8, FGF9, FGFR3, FGG, FN1, FOLR1, FOXM1, FOXO3, FRAT1, FRAT2, FTH1, FXN, FZD5, FZR1, GAB2, GABBR2, GABRG3, GATAD2A, GATAD2B, GBP3, GCKR, GGA2, GGPS1, GGT7, GJA4, GJB5, GLB1, GLS, GMNN, GNAI1, GNAI3, GNAQ, GNAS, GNB1, GNB2, GNB3, GNB4, GNB5, GNG11, GNG12, GNG3, GNG4, GNG7, GOLGA2, GOT1, GOT2, GP9, GPC1, GPC4, GPC6, GPD1L, GPR119, GPX8, GRIN1, GRIN2A, GRIN2B, GRIN2C, GRK2, GRK7, GRM8, GSR, GTF2B, GTF2H1, GTF2H2, GTF2H5, H2AB1, H2AC14, H2AC4, H2AC7, H2AX, H2BC1, H2BC12L, H2BC3, H3-3A, H3C15, HADHB, HCFC1, HDAC3, HDAC4, HERC2, HES5, HIF1AN, HIF3A, HK2, HLA-A, HLA-DQA1, HLA-DQB1, HLA-DQB2, HLA-DRA, HMGA1, HMGB1, HMOX2, HNF4A, HPRT1, HPSE2, HS3ST1, HSD17B4, HSF1, HSPA1A, HSPA5, HTR7, HUS1, HYAL1, IARS1, IDH2, IDI1, IDUA, IFI35, IFNA21, IFNA8, IFT20, IGFBP6, IKBKB, IKBKG, IL1RN, IL6, INS, IP6K1, ITGAV, ITGB3, JAML, KAT2B, KAT5, KCNB1, KCNK9, KDM4A, KIF3A, KPNA1, L1CAM, LAMA2, LAMTOR2, LCMT2, LEFTY1, LEP, LGI4, LIPC, LIPE, LMNB1, LPIN3, LSM10, LSM6, LYN, LYPLA1, MAGI2, MAGOH, MAP2K2, MAP2K6, MAPK10, MAPK3, MAPK7, MAPKAP1, MCM2, MCM3, MCM4, MCM5, MCM6, MCM7, MCM8, MDM2, MEF2C, MEN1, MGAT2, MIP, MLST8, MMAB, MMP1, MNAT1, MRPL13, MRPL14, MRPL15, MTMR1, MTR, MUC3B, MYBL2, MYD88, MYH9, MYL12A, MYL2, MYL5, MYL6, MYL9, NARS2, NCBP2, NCK1, NCOA2, NCSTN, NFIB, NFKB1, NFKB2, NFKBIA, NFKBIB, NIPA2, NLRC5, NOD2, NOS1, NR1D1, NRAS, NSF, NT5C3A, NT5C3B, NTRK1, NUP107, NUP133, NUP155, NUP160, NUP205, NUP210, NUP214, NUP37, OGDH, OPLAH, OR10AG1, OTUD7B, P2RX1, P2RY13, P2RY6, PABPN1, PAK1, PALB2, PANX1, PARG, PARVB, PCNA, PCYT1A, PDE2A, PDHX, PDIA3, PDPR, PF4, PFDN5, PHKG2, PHOSPHO1, PI4K2A, PIGK, PIGP, PIK3C3, PIK3CB, PIK3R1, PIKFYVE, PLA2G2E, PLA2G2F, PLA2G3, PLA2G4A, PLA2G4D, PLA2G7, PLCB2, PLD6, PLXNA1, PLXNA2, PNMT, POLD1, POLD3, POLD4, POLE, POLH, POLK, POLR1A, POLR1D, POLR2A, POLR2B, POLR2C, POLR2E, POLR2F, POLR2G, POLR2L, POLR3B, POLR3D, PPIA, PPP1R12B, PPP1R15A, PPP2CB, PPP2R1A, PPP2R1B, PPP2R5B, PPP2R5C, PPP2R5D, PRC1, PRELP, PRIM1, PRKAA2, PRKACB, PRKACG, PRKCA, PSMA1, PSMA2, PSMA3, PSMA4, PSMA5, PSMA6, PSMA7, PSMA8, PSMB1, PSMB10, PSMB11, PTGER4, PTGIS, PTGS1, RAB1B, RAB3A, RAB6A, RAD18, RALGDS, RAP1B, RASGRP1, RBPJ, RDH11, RFC1, RFC2, RFC3, RIGI, RIPK2, RNF31, ROR2, RPA1, RPA2, RPA3, RPL10, RPL12, RPL13, RPL15, RPL17, RPS27A, RRAS, RSPO1, S100B, SCN1B, SDC1, SDC4, SEL1L, SEMA4A, SERPINE2, SH2B1, SHTN1, SKI, SKP1, SLC13A1, SLC15A4, SLC17A5, SLC17A7, SLC1A2, SLC22A2, SLC22A6, SLC27A5, SLC28A1, SLC2A8, SLC31A1, SLC39A3, SLC3A2, SLC44A3, SLC47A2, SLC5A6, SLC6A11, SLC6A19, SLIT2, SMAD3, SMAD7, SNAP25, SNF8, SOCS1, SOCS3, SOS1, SPCS2, SPRY2, SQSTM1, SRC, ST6GAL1, STAB2, STAG1, STK3, STXBP1, SULT1B1, SUMF1, TBK1, TBXAS1, TFDP1, TGFBR1, TICAM1, TICAM2, TLE2, TLR4, TLR9, TNFRSF10B, TNFRSF18, TNFSF11, TOMM20, TPMT, TRADD, TRAF6, TREX1, TRIM25, TRPM1, TSHB, TUBA3C, TUBB1, TXNIP, UBA52, UBB, UBC, UGT1A9, UPP2, USP2, VAV1, VIM, VPS37C, VRK1, WNT16, WNT3A, XBP1, XRCC4, XRCC6, YES1, YWHAG, YWHAZ

Column: pcbi.1004765.s016.xlsx-A_Reactome_gene_lists-NUP107
Genes (681): ABCB5, ABCB6, ABCB7, ABCG8, ABHD4, ACKR4, ACLY, ACOT9, ACVR2A, ADAMTS10, ADAMTS2, ADAMTS20, ADAMTS3, ADAMTS8, ADAR, ADAT2, ADCY5, ADCY8, ADCY9, ADH1A, ADM2, ADORA2A, ADRA2A, ADRA2B, AGO2, AGRN, AHCY, AK8, AKAP1, AKAP5, AKT3, ALDH2, ALG9, AMER1, AMY1B, ANAPC1, ANAPC5, ANAPC7, AP1S3, AP2A1, AP2B1, AP2M1, AP2S1, AP3B1, AP4M1, APBB1IP, APOB, APOE, APOM, APP, AQP2, AQP4, AR, ARAF, ARF1, ARHGAP17, ARHGEF17, ARHGEF2, ARHGEF28, ARHGEF3, ARHGEF6, ARPC2, ARPC4, ARPC5, ARRB1, ARRB2, ARSI, ASB12, ASCC2, ASIC2, ASIC3, ATF7IP, ATG5, ATM, ATP1A2, ATP2A3, ATP5ME, ATP5MF, ATP6V0A2, ATP6V1B1, ATP6V1B2, ATP6V1C1, AURKAIP1, AURKB, AVPR1A, AWAT1, B4GALT1, BABAM2, BANF1, BBC3, BBS1, BBS7, BCR, BIRC2, BLNK, BMAL1, BMF, BRAP, BRCA1, BTC, BUB1, C1GALT1, C6, C9, CACNA1C, CACNA1D, CACNG4, CALM1, CAMK2A, CAMK2B, CAMK2D, CAMK4, CAMKK1, CAP1, CARD11, CATSPERG, CCDC88C, CCL2, CCL27, CCNA1, CCNB1, CCP110, CCT4, CD244, CD28, CD300E, CD47, CD86, CDC16, CDC20, CDC26, CDC27, CDC42, CDC45, CDC7, CDCA5, CDH15, CDH2, CDIPT, CDK1, CDK2, CDK5, CDK7, CDK9, CDKN1B, CDKN2C, CDKN2D, CENPO, CENPQ, CEP135, CEP152, CEP250, CERK, CFL1, CH25H, CHD9, CHEK2, CHMP4A, CHMP5, CHRM4, CHRNE, CHST1, CHST12, CHSY3, CHUK, CKMT1A, CLDN22, CLEC4A, CNIH3, CNTN1, CNTN2, COL16A1, COL17A1, COL25A1, COL3A1, COL4A1, COL4A4, COMT, COPS5, COPS6, COPS8, COX6A1, COX7A2L, CPAP, CPB1, CREB1, CRY1, CSNK1G2, CSTF1, CSTF2, CTNNB1, CTRB2, CTU1, CUL1, CUL4B, CYP1B1, CYP26A1, CYP26C1, CYP2F1, CYP2R1, CYP39A1, CYP4F22, CYP7B1, DBT, DCK, DCP2, DEDD2, DEFB105A, DEFB114, DGKQ, DHRS3, DHX58, DHX9, DLL1, DLST, DMBT1, DNAJB1, DNAJB11, DNM1, DOHH, DPEP1, DPYSL5, DSPP, DTX2, DUSP3, DUSP6, DUSP7, DUSP9, DVL3, DYSF, E2F1, E2F5, EDARADD, EED, EGR1, EIF2B1, EIF3D, EIF3I, EIF4A3, EIF4G3, ELOVL5, ENAH, ENPEP, EP300, EPHA7, EPS15, ERCC2, ERCC5, ERCC6, ERF, EVC2, EXO1, EXOC8, EXOSC2, EXOSC4, EXOSC6, EXOSC9, EXT2, EYA3, F5, F7, F8, FAN1, FARSA, FAS, FASLG, FAU, FBN3, FBXL5, FBXO4, FBXO6, FCN1, FDXR, FGF10, FGF16, FGF23, FGF4, FGF6, FGF8, FGF9, FGFR2, FGFR4, FKBP4, FN1, FOS, FOXO4, FRAT2, FRS2, FTL, FYN, FZD1, FZD6, GAA, GABRA1, GABRQ, GATAD2B, GBP4, GCLC, GFAP, GFER, GGA3, GGT1, GINS1, GJA5, GJB6, GLS2, GMPPA, GNAI1, GNAI2, GNAL, GNB1, GNB2, GNB3, GNB4, GNB5, GNG10, GNG12, GNG13, GNG4, GNG5, GNG8, GNPAT, GORASP1, GOSR2, GOT2, GP6, GPAM, GPC2, GPC5, GPI, GRB2, GRIN2A, GRIN2B, GRIN2C, GRIN2D, GRP, GSR, GSS, GTF2E1, GTF2H1, GTF2H2, GTF2H3, GUCA1A, GUK1, H1-0, H2AC14, H2AC4, H2AC6, H2AX, H2AZ1, H2BC1, H2BC3, H2BC5, H3-3A, HDAC1, HDAC3, HDAC5, HDAC8, HEPH, HIF3A, HK3, HLA-B, HLA-DPA1, HLA-DQA2, HLA-DQB2, HLA-DRA, HLA-DRB1, HMGA2, HNF4G, HRAS, HS3ST2, HSP90AA1, HSPG2, HUS1, HYAL2, IDH3A, IDI2, IFI16, IFI6, IFNA4, IFNAR1, IFT22, IGH, IHH, IKBKG, IL6R, INS, IP6K2, IPO5, IRAK1, ITGB1, JAG1, KARS1, KAT5, KCNB2, KDM4B, KHSRP, KIF3B, KIF4A, KLF4, KLK1, KLKB1, KMT2A, KPNB1, LAMA3, LAMTOR3, LCAT, LCLAT1, LEFTY2, LPIN1, LPL, LSM11, LSM7, MAFA, MAML1, MAP2K1, MAP2K3, MAP3K14, MAPK11, MAPK8, MAPKAPK2, MAX, MCEE, MCM10, MCM3, MCM4, MCM5, MCM6, MCM7, MCM8, MDC1, METTL1, MGAT3, MGLL, MLST8, MMACHC, MMP10, MNAT1, MRE11, MRPL14, MRPL15, MRPL16, MTMR14, MTOR, MTRR, MUC4, MYC, MYL12B, MYL3, MYL6, MYL9, MYLK, NCAN, NCBP1, NCK1, NCK2, NCOA6, NEO1, NEURL1, NFIC, NFKB1, NFKB2, NFKBIA, NFKBIB, NIPAL1, NLRX1, NOS2, NOS3, NR1D2, NR1H4, NT5E, NUDT21, NUP133, NUP153, NUP160, NUP188, NUP210, NUP214, NUP35, NUP43, OR10C1, ORC1, OTULIN, P2RY14, PAK2, PAPOLA, PARP1, PARS2, PAX6, PCYT1B, PDE3A, PDIA3, PDK1, PDPK1, PF4V1, PFDN6, PHB1, PI4K2B, PICK1, PIGL, PIGQ, PIK3R1, PIK3R2, PIK3R4, PISD, PKMYT1, PLA2G2F, PLA2G3, PLA2G4A, PLA2G4B, PLA2G4E, PLCB3, PLCG1, PLXNA2, PLXNA3, PNP, POLA1, POLD4, POLE, POLE2, POLI, POLR1A, POLR1B, POLR2A, POLR2B, POLR2C, POLR2D, POLR2E, POLR2F, POLR2H, POLR3A, POLR3C, POLR3E, PPARD, PPIL2, PPOX, PPP2CA, PPP2R1A, PPP2R2A, PPP2R5A, PPP2R5C, PPP2R5D, PRIM2, PRKAB1, PRKACG, PRKAR1A, PRKCA, PRKCB, PRKCSH, PRL, PSMA1, PSMA2, PSMA3, PSMA4, PSMA5, PSMA6, PSMA7, PSMA8, PSMB1, PSMB10, PSMB11, PSMB2, PSTPIP1, PTGFR, PTGS2, PXN, PYGB, RAB2A, RAC1, RAD50, RASGRP2, RBX1, RDH12, RELA, REV1, RFC2, RFC3, RFC4, RFNG, RHOA, RIMS1, RIPK2, RPA1, RPA2, RPA3, RPL10A, RPL13, RPL13A, RPL17, RPL18, RPS27A, RSPO2, RTEL1, SAA1, SCN2A, SCP2, SDC2, SDHA, SEC11A, SEMA3A, SEMA4D, SERPINF2, SH3GL2, SHARPIN, SKP1, SLC13A2, SLC16A10, SLC1A1, SLC1A3, SLC22A7, SLC27A2, SLC28A2, SLC2A9, SLC35A1, SLC39A1, SLC39A4, SLC43A1, SLC44A4, SLC5A5, SLC6A12, SLC6A2, SLC8A1, SLCO1A2, SMAD1, SMAD4, SMURF1, SNAP25, SNW1, SOCS6, SOS1, SPCS3, SRC, ST8SIA2, STAG2, STAM, STAT1, STK4, STX1A, SULT1C2, SUMF2, SYN1, SYVN1, TAB1, TAS1R1, TGFBR2, TICAM2, TLE3, TLR3, TNFRSF10A, TNFRSF1A, TNFSF10, TNFSF12, TNIP2, TOMM22, TRAF2, TRAF3, TRAF6, TRIM21, TRIO, TRPM2, TSC2, TUBA4A, TUBB2A, TYROBP, UBA52, UBB, UBC, UGT2A1, UNC93B1, USP21, USP8, VAC14, VPS37D, VRK2, VWF, WNT2, WNT4, WNT5A, XRCC5, YWHAH, ZBP1
